Paper: PMC5216812
Source: Rummagene, which extracts columns of genes from supplementary tables. Genes are given as human symbols even where the study used another organism, and not in the table's order.

Column: oncotarget-07-46492-s002.xlsx-Sheet1-Genes_overexpressed_in_DSG2-high_group
Caption: analysis was performed and the list of genes overexpressed by the DSG2-high group (see **Supplementary Table S1**)
Genes (342): TNNI1, MMP1, PSD, KRT18, DCSTAMP, B3GNT5, ATP1A2, JAG1, DDX25, SERTAD4, ADTRP, GALNT6, GRIN2A, PCDH9, PPP1R1B, L3MBTL4, KRT23, SFXN1, LCN2, SPATA6L, BAG2, KCNK9, NAALAD2, NCR3LG1, F2RL2, CTNND2, LRFN5, TRPM6, NTSR1, SERPINB2, LIF, PWWP3B, KLK6, RASGRF2, CLCN4, GYPE, B3GALNT1, LCN10, WNT7B, ENPP5, VCAN, CAMKV, FERMT1, MAGEL2, PLEK2, SCEL, PRKAA2, CLDN4, TMPRSS9, HAS2, DLX3, GRB14, KCNK1, CHRM3, DDN, GPLD1, INAVA, ZEB1, ST6GALNAC1, OSMR, ZNF620, ARL10, FGF14, DMBT1, TMEM255A, ACKR3, PTGER3, STEAP1, HECW2, GRIA4, PCLO, STK33, PLIN1, SYT1, DSG1, ATF1, EGFR, PCDHGC5, CTCFL, EPPK1, PLIN4, MMP13, SMAGP, FOXA3, ARHGAP28, SLC14A1, SLC9A7, SMAD9, PODXL, CLMP, EPHA3, PCDH17, MLLT11, AMIGO2, LAD1, KCNJ15, KRT19, SKIL, LRAT, HS3ST3A1, FOXL1, COL7A1, SH2D1B, HSPA4L, SYT13, GLIPR1, COL11A2, EDNRA, TMEM200C, SLC24A3, KCNK5, LIN28B, RASAL1, SLC44A5, FGF5, COL4A3, GPD1, ZNF239, MYCT1, TGFB2, F5, TREM1, PABPC4L, TMPRSS2, KIF5A, PPP2R2C, COMP, MFAP5, TTYH1, ABCA13, PRRX1, NTRK3, STK26, COL4A5, CDYL2, IL1B, NKX3-1, NHSL2, MYH15, STAC2, ABTB3, ESM1, SFRP4, SERPINE1, SERPIND1, TVP23A, CPE, ITGA10, WNT5A, TAGLN3, SLC35G2, KLHL6, SPATA31A1, CD177, ZNF804A, GEM, COL9A3, E2F5, DACT2, E2F7, STEAP2, MMP10, NET1, GCK, SLC26A2, SALL1, LGALS12, GALNT15, RIMKLA, WT1, CLGN, VSNL1, MMP9, VAT1L, ATP6V0D2, TMEM154, PAPPA, TAS1R3, BMAL2, ITGA8, CAMK2B, TMCC3, ANKEF1, PLAU, ATP8A2, STX1A, MMP16, RERG, F2RL1, NGEF, DRD2, DSC3, KCNH2, SFRP2, INHBA, AREG, DSP, ZNF185, CXADR, STC2, NR6A1, NOS2, LOXL4, RIC3, IGSF9, MN1, EYA4, EDIL3, TRHDE, JAK2, VEGFC, KIRREL2, ISLR2, ANKRD30B, ZBTB7C, KRT4, ACTL8, GAL3ST1, PAQR5, CLIC6, SYTL5, DOK7, ASPN, FGF11, HAPLN4, CT45A5, ENTPD2, LTBP1, PTPRD, STRA6, GADD45G, BNC1, FAM131B, EPCAM, CRACR2A, CAPS, SCAND3, INHA, TCN1, NFATC2, ANKLE1, PRTFDC1, ADGRL4, FAM180A, ANK3, CAMK4, COL17A1, SPINK5, PRR11, PTPRN, RGS5, STARD4, CYP27B1, COL11A1, CHDH, SUSD4, DCAF12L1, CCL20, ADIPOQ, SEL1L3, LDLR, TCHH, KIAA0040, PI16, EPYC, SNORC, B3GNT3, CD36, TSPAN13, RGS17, HGF, TMEM200A, THSD4, PDE6B, ZP1, APLN, ITGA5, PRSS21, COL13A1, CA9, COCH, COL9A2, TUBA3C, PLCB4, BEX1, TINAGL1, ABCC9, LRATD1, SMPDL3B, CSMD2, PITX1, DSC2, SPEG, NECTIN3, SLC38A3, ADAMTS12, STC1, KRT81, ANO1, KIAA1217, EHD3, SLC22A4, BHLHE22, CRB1, DSG2, GJB3, SIGLEC15, TM4SF19, PROM1, MAP7D2, HOXA7, RIN2, LAMC2, CCNA1, BMP2, SPON1, THSD7A, F7, ZDHHC2, NFE2, S100A3, TAFA2, CDH13, MAEL, TNFRSF10A, AGTR1, ADRB1, HMGA2, MYO3A, PTHLH, DNAH6, CHGB, RNF217, OCIAD2, LRIG3, ID1, NRP1, HS6ST2, NECTIN4, ALCAM, LRCH2, NAP1L2

Column: oncotarget-07-46492-s002.xlsx-Sheet1-Genes_underexpressed_in_DSG2-high_group
Caption: analysis was performed and the list of genes overexpressed by the DSG2-high group (see **Supplementary Table S1**)
Genes (163): IFITM1, SCN3B, DCLK3, TNFRSF8, HMOX1, METRN, BORCS8-MEF2B, OCEL1, PYCARD, LIN7A, HBA1, SMOC2, KCNJ13, LHFPL3, TMEM178A, ABCA10, MEOX1, SOWAHD, SLC24A4, ENHO, TMEM160, TACR2, LRRN3, HS3ST2, SP5, C16orf89, GPR17, PKHD1, COL26A1, ZAP70, CHAC1, HFE, INA, SULT2B1, ZMYND12, MMP17, RET, MSRB2, OMG, B3GALT2, TNFSF12, FAM107A, GNLY, FCGBP, SFN, PRIMA1, BATF2, AGAP2, HSPG2, LHPP, UPK1A, GAD1, HLA-A, RAB3C, BOC, CH25H, H2AJ, FHIT, GMPR, CACNG4, RASIP1, FXYD7, MPZL2, CLEC11A, STARD5, ANK1, SNTA1, CAPN6, HAMP, DNAI3, CCL22, FLT3LG, LDLRAD2, MC1R, CCDC85A, HACL2, SPEF1, ARX, ITIH3, REEP6, HYI, EMP3, SYP, IFI27, BTLA, SHISAL1, TMEM204, CCDC154, KNDC1, JPH2, CHIT1, KIAA1755, TSPAN8, SCNN1D, RDH12, DLGAP3, MDM2, RNF112, MACROD1, OLFM2, FBXO2, HBA2, ADGRD1, LAMA2, CYB561A3, INSYN1, HOXC5, HCN2, HBB, LGALS1, TMOD1, SHFL, NKD1, PLXDC1, PTCH2, MAMSTR, CASTOR1, GABBR2, HSD17B14, FGFR3, NICOL1, LMO2, SYNC, PCDH19, IQCN, PLCD4, BCAS1, SLC15A3, PPDPF, LMF1, ALDH3B1, NINJ1, CCL18, GFRA2, CHRNA1, IL34, NTNG2, DIRAS3, TNNI2, WNT6, CAMK2N2, PPARD, PYHIN1, PRAM1, PLPPR4, UTS2B, CCL21, IRX5, SYT5, TECR, CD82, PYROXD2, SAMD5, AK5, SLC15A2, NOX5, ELAPOR1, APCDD1, MUSTN1, NTRK1, CCDC107, ELFN1, GDPD5
